Paper: PMC3262114
Source: Rummagene, which extracts columns of genes from supplementary tables. Genes are given as human symbols even where the study used another organism, and not in the table's order.

Column: v1.xml-Table_2-Unnamed_0
Genes (19): CCL2 CCL5 CCR2 CD163 CD4 CD68 CD8A CYBB FOXP3 FSTL1 ICAM1 IL10 IL6 MYD88 NOS3 NOX1 NOX4 TLR4 VEGFA
